Source: Rummagene, which extracts columns of genes from supplementary tables. Genes are given as human symbols even where the study used another organism, and not in the table's order.

Genes (1814): AARS2 AASDH AASS ABCA1 ABCA13 ABCA3 ABCA4 ABCC6 ABCC8 ABCD1 ABCG1 ABI3BP ABR ACADM ACADS ACADVL ACAN ACAT1 ACD ACE ACIN1 ACOX1 ACP5 ACTA1 ACTB ACTC1 ACTL6B ACTN2 ACTN4 ACVRL1 ADAM29 ADAMTS13 ADAMTS19 ADAMTS2 ADGRV1 ADIPOQ ADNP ADORA2B ADPRS ADRA2B ADRM1 AFF2 AFF3 AFG2A AFG3L2 AGA AGAP3 AGBL5 AGK AGL AGO2 AGPAT2 AGTPBP1 AGXT AHDC1 AICDA AIFM1 AIP AK1 AK5 AK9 AKAP1 AKAP12 AKAP3 AKAP7 AKAP9 ALDH18A1 ALDH3A2 ALDH5A1 ALDOB ALG11 ALG13 ALG6 ALK ALMS1 ALPK1 ALPL ALX4 AMELX AMN AMOT AMT ANK2 ANK3 ANKH ANKLE1 ANKRD11 ANKRD17 ANKRD26 ANKRD40 ANKRD53 ANKRD63 ANKS3 ANKS6 ANLN ANTXRL AP3B1 AP3B2 AP5Z1 APBB1IP APC APC2 APOB APOBR APOE APOL1 APRT AR ARHGAP21 ARHGAP31 ARHGAP39 ARHGAP6 ARHGDIA ARHGEF18 ARID1A ARID1B ARID3A ARID3B ARID4B ARIH1 ARL9 ARMCX4 ARMH2 ARMH4 ARSA ARSB ARSL ARX ASAH1 ASCL1 ASL ASTN2 ASXL1 ASXL3 ATAD2 ATG9B ATL1 ATM ATMIN ATN1 ATOH8 ATP13A2 ATP1A3 ATP2A2 ATP2C2 ATP6AP2 ATP6V1B2 ATP7A ATP7B ATP8B1 ATP8B3 ATRX ATXN1 ATXN2 ATXN3 ATXN7 AUTS2 AVEN AVP AVPR2 AXIN2 B3GALT6 B4GAT1 B9D1 BAG3 BAP1 BARD1 BBS10 BBS12 BBS4 BBS5 BBS7 BCL11A BCL6B BCOR BEST1 BFSP2 BHLHA9 BHLHE22 BICD2 BLM BLOC1S3 BMP15 BMP2K BMP6 BMPR1A BMPR1B BMPR2 BOC BOD1L1 BOLA3 BPTF BRAF BRCA1 BRCA2 BRD2 BRF1 BRI3BP BRIP1 BRPF1 BTBD2 BTD BTK C19orf12 C19orf33 C1QBP C1S C20orf144 C21orf58 C6orf15 C9orf43 CA9 CACNA1A CACNA1C CACNA1D CACNA1F CACNA1G CACNA1H CACTIN CADM1 CALCRL CALD1 CAMK2B CAMTA1 CAPN1 CAPN3 CAPNS1 CARD10 CARM1 CARMIL2 CARS2 CASK CASKIN1 CASQ2 CASR CASZ1 CAV3 CAVIN4 CBL CBLIF CBX4 CC2D2A CCDC137 CCDC157 CCDC34 CCDC39 CCDC61 CCER1 CCM2L CD36 CD40 CD7 CD70 CDAN1 CDC42EP1 CDCP2 CDH1 CDH23 CDHR1 CDK11A CDKN1C CDKN2A CDRT4 CEACAM21 CEBPA CEBPZ CEL CELF3 CELSR1 CELSR2 CEMIP CENPB CEP162 CEP290 CEP68 CEP83 CEP85L CERS3 CFH CFTR CHAMP1 CHD2 CHD3 CHD4 CHD7 CHD8 CHD9 CHM CHMP6 CHP1 CHRNE CHRNG CHST8 CIBAR1 CILK1 CITED2 CKAP4 CLCN1 CLCN2 CLGN CLIC1 CLIC6 CLN3 CLN6 CLN8 CLPB CLRN1 CLSPN CLSTN2 CLTC CNBD1 CNDP1 CNGA3 CNGB1 CNGB3 CNKSR2 CNNM2 CNNM4 CNOT3 CNPY4 COG5 COL10A1 COL11A1 COL11A2 COL17A1 COL18A1 COL1A1 COL1A2 COL2A1 COL3A1 COL4A2 COL4A3 COL4A4 COL4A5 COL4A6 COL5A1 COL6A1 COL6A2 COL6A3 COL7A1 COL9A3 COMP COQ4 COQ6 COQ8A COQ8B CPAP CPEB2 CPLANE1 CPOX CPS1 CRACD CRB1 CREB3L1 CREBBP CRH CRLF1 CRPPA CRYBA1 CRYBA4 CRYBG2 CSTF2T CT47B1 CTBP1 CTBS CTC1 CTDP1 CTNNA3 CTNNB1 CTNND2 CTNS CTRC CTSA CTSD CTSF CUL4B CUL7 CUL9 CYB5R3 CYBB CYCS CYP11A1 CYP17A1 CYP1B1 CYP21A2 CYP27B1 CYP2D6 DACH1 DBX1 DCAF8 DCAF8L2 DCHS2 DCPS DCX DDHD1 DDX10 DDX11 DDX3X DDX51 DDX54 DDX59 DEAF1 DENND4B DENND5B DEPDC5 DES DGAT1 DGKD DGKK DHCR7 DHX34 DIAPH1 DICER1 DIS3L2 DKC1 DLGAP2 DLL1 DLX2 DLX6 DMD DMKN DMTF1 DMXL1 DNA2 DNAH1 DNAH11 DNAH5 DNAH6 DNAI1 DNAJC5 DNER DNLZ DNM1 DNMT3A DNTTIP1 DOK7 DONSON DOP1A DRAM2 DRC1 DRD4 DSE DSG2 DSG4 DSP DSPP DUS1L DUSP28 DVL3 DYNC1H1 DYNC2H1 DYNC2I1 DYRK1A DYSF E2F4 EBF3 EBLN2 EBP ECEL1 EDA EFCAB5 EFNA3 EFNB1 EFTUD2 EGF EGFR EGLN1 EGR1 EHMT1 EIF2AK3 EIF2AK4 EIF2B1 EIF4G1 EIF4G3 EIF5 ELAC2 ELANE ELN ELP5 EMD EMX2 ENAH ENG ENO3 EOMES EP300 EP400 EPB41L5 EPHX2 EPPK1 ERCC2 ERCC4 ERF ERICH6 ESPN ESX1 ETFA ETFB ETFDH EVC EVC2 EXOC7 EXT1 EYA4 EYS EZH2 F12 F8 F9 FA2H FAAP20 FADS6 FAM111A FAM111B FAM117B FAM161B FAM43B FAM47A FAM90A1 FANCA FANCC FANCD2 FANCE FANCG FANK1 FASLG FASTKD3 FAT4 FBN1 FBN2 FBP1 FBRSL1 FBXL4 FBXO11 FBXO2 FBXO33 FBXO38 FBXW4 FCGR1A FDFT1 FERMT1 FEZF2 FGF5 FGFR1 FGFR2 FH FHL1 FIGLA FKBP10 FKBP14 FKRP FLAD1 FLCN FLII FLNA FLNB FLNC FLT1 FLT4 FLVCR2 FMN1 FMN2 FN1 FNBP4 FOLH1 FOXC1 FOXD1 FOXD3 FOXE1 FOXF1 FOXF2 FOXG1 FOXK2 FOXL2 FOXN1 FOXO3B FOXP2 FOXP3 FREM2 FRMD4A FRMD7 FRRS1L FSCB FUS FUZ FZD2 FZD4 FZD5 G6PC1 G6PC3 G6PD GAA GABBR2 GABRQ GAD1 GALNS GALT GANAB GARRE1 GARS1 GATA2 GATA4 GATA6 GBA1 GBE1 GCDH GCK GCM2 GDF1 GDF15 GDF6 GDF7 GFAP GFM1 GFM2 GGA3 GGN GIGYF2 GIPC3 GJA1 GJB1 GJB2 GJB3 GLA GLB1 GLCCI1 GLDC GLI2 GLI3 GLMN GLRX5 GLUL GM2A GNA11 GNAI1 GNAL GNAO1 GNAS GNB1 GNB3 GNE GNL3 GNL3L GNPTG GOLGA2 GOLGA6A GOLGA6L1 GOLGA6L10 GOLGA6L2 GOLGA6L22 GOLGA6L7 GOLGA8O GOLGA8S GOLGB1 GOLIM4 GOSR2 GOT1 GOT2 GP1BA GPBAR1 GPC3 GPR39 GPRASP2 GPRC6A GPSM2 GREB1L GRIA2 GRIA3 GRIN1 GRIN2A GRIN2B GRWD1 GSC GSE1 GSPT1 GSTO1 GUCY2D GXYLT1 GZF1 HACE1 HADHB HARS1 HAVCR1 HAX1 HBA1 HBA2 HBB HBG2 HCCS HCN1 HCN2 HDAC8 HDGFL1 HEATR5A HECW2 HEG1 HELLS HEPACAM HES5 HEXA HEXB HIBCH HIVEP2 HJV HLA-DQA1 HMBS HNF1A HNF1B HNF4A HNRNPA0 HNRNPA1 HNRNPDL HNRNPK HNRNPU HOGA1 HOMEZ HOXA1 HOXA13 HOXB1 HOXC13 HOXD13 HOXD8 HPS4 HRAS HRC HRCT1 HRG HSD11B2 HSD17B3 HSPA9 HSPB1 HSPBP1 HSPD1 HTATIP2 HTR2C HTT HUWE1 HYDIN ICA1 IDS IDUA IER5L IFI27 IFITM5 IFNGR1 IFNGR2 IFT172 IFT46 IFT80 IGF1R IGFALS IGFL4 IGSF1 IHH IKBKG IL17RA IL17RC IL1RAPL1 IL1RN IL21R IL2RB IMPDH1 INCENP INF2 INTS8 IQANK1 IQSEC1 IQSEC2 IRAK3 IRF2BP2 IRF2BPL IRF5 IRS1 IST1 ITGA2B ITGA6 ITGA7 ITGB4 ITPR1 IVL IYD JAG2 JAGN1 JAK3 JCAD JMJD1C JUP KANK1 KANSL1 KAT6A KAT6B KATNAL2 KCND3 KCNG4 KCNH2 KCNJ11 KCNJ2 KCNJ6 KCNMA1 KCNN2 KCNN3 KCNQ1 KCNQ2 KCNQ3 KCNQ4 KCNV2 KCTD1 KCTD8 KDM5B KDM6A KDM6B KDSR KEAP1 KIF11 KIF14 KIF1A KIF21A KIF5A KIF5C KIF7 KIFC3 KIT KITLG KIZ KLF18 KLF4 KLHDC7B KLHL40 KLHL41 KMT2A KMT2B KMT2C KMT2D KMT2E KMT5B KPTN KRAS KRT1 KRT10 KRT14 KRT16 KRT17 KRT2 KRT3 KRT4 KRT5 KRT6A KRT6B KRT6C KRT76 KRT83 KRTAP1-3 KRTAP10-1 KRTAP21-2 KRTAP4-3 KRTAP4-5 KRTAP4-6 KRTAP4-7 KRTAP5-10 KRTAP5-5 KRTAP5-7 KRTAP5-8 KRTAP5-9 L1TD1 LACC1 LAG3 LAMA1 LAMA2 LAMA5 LAMC2 LARP7 LAS1L LATS2 LCA5 LCAT LCE4A LDB3 LDLR LEMD3 LGI4 LGMN LHB LHCGR LHX4 LIAT1 LIG4 LMNA LMOD1 LMOD3 LMX1B LONP1 LOXHD1 LPIN1 LRIG3 LRIT3 LRP5 LRPPRC LRRC39 LRRC43 LRRC46 LRSAM1 LTBP3 LURAP1L LUZP4 LYRM7 LYST LZTR1 MADCAM1 MAF MAGEA4 MAGEC1 MAGED2 MAGEF1 MAGI1 MAGI2 MAK MAML2 MAML3 MAMLD1 MAP2K1 MAP2K2 MAP3K1 MAP3K4 MAP3K5 MAP3K7 MAP7 MAP7D1 MARCKS MARS1 MAST1 MAU2 MAZ MBD2 MBD5 MBOAT7 MBTPS2 MC1R MC2R MCC MCM2 MCOLN1 MECP2 MED12 MED15 MEF2A MEIS2 MEN1 MESP2 METRN MEX3C MFSD2A MGA MICAL2 MICAL3 MID1 MITF MKI67 MKS1 MLC1 MLH1 MLLT3 MLYCD MMAA MMAB MMACHC MMADHC MMP17 MMP24 MMP9 MMUT MN1 MNX1 MOCS1 MPRIP MPV17 MPZ MRAS MSH2 MSH3 MSH6 MTERF4 MTHFR MTM1 MTOR MTR MUC12 MUC13 MUC16 MUC17 MUC20 MUC22 MUC3A MUC4 MUC5AC MUC5B MUC6 MUC7 MUTYH MYBPC3 MYCN MYD88 MYH11 MYH3 MYH7 MYH8 MYH9 MYL4 MYLK MYO15A MYO15B MYO1A MYO5B MYO7A MYOM1 MYT1 MYT1L NACA NACAD NACC2 NADK NALF1 NANOS1 NANS NAP1L3 NAV1 NBAS NBPF12 NBPF3 NCAPD3 NCF2 NCOA3 NCOA6 NCOR1 NCOR2 NCR1 NDRG1 NDUFA10 NDUFS1 NEB NECTIN1 NEDD4L NEFH NEFL NEK8 NELFE NF1 NF2 NFAT5 NFATC4 NFE2L3 NGLY1 NHS NIPA1 NIPBL NLRP6 NOM1 NONO NOP2 NOTCH1 NOTCH3 NOTCH4 NPAT NPHP3 NPHS1 NPHS2 NPIPB15 NPIPB5 NPM1 NR1H4 NR2E3 NR2F1 NR2F2 NR5A1 NRAP NRAS NRG2 NRG3 NRXN1 NRXN2 NSD1 NSDHL NTN1 NUCLEOLIN NUMBL NUP42 NUP62 NUP88 NUTM2A NUTM2D NXN NXPH4 NYNRIN NYX OAT OCA2 OCRL ODAD1 OFD1 OGFR OGFRL1 OLFM1 OLIG1 ONECUT2 OPA1 OPA3 OPHN1 OR2A7 OR2L5 OR2T12 OR2T3 OR2T34 OR2W3 OR4E1 OR52D1 OR5AU1 OR7C1 OR8B12 ORAI1 OSBP2 OTOF OTUD7A OTULIN OVGP1 OXA1L P4HB PABPN1 PAH PAK3 PALB2 PALLD PALM2AKAP2 PALM3 PANK2 PANX1 PAPPA PARK7 PARS2 PASD1 PAX2 PAX3 PAX6 PAXIP1 PC PCARE PCCA PCCB PCDH12 PCDH15 PCDH19 PCDHAC2 PCDHB2 PCGF6 PCLO PCNT PCNX3 PCSK1 PCSK5 PCSK9 PDCD7 PDE3A PDE5A PDE6A PDE6B PDF PDGFRA PDGFRB PDHA1 PDP1 PDX1 PDZD7 PEAR1 PEG3 PELP1 PEPD PER3 PERCC1 PEX1 PEX10 PEX16 PEX7 PGAP1 PGK1 PGM3 PHC1 PHEX PHF6 PHF8 PHIP PHKA2 PHKB PHLDA1 PHLPP1 PHOSPHO1 PHOX2A PHOX2B PI4KA PIBF1 PIEZO1 PIEZO2 PIGA PIGC PIK3CA PIK3R1 PIK3R2 PINK1 PITPNM2 PITX2 PJVK PKD1 PKD2 PKLR PKN1 PKN2 PLA2G15 PLA2G6 PLAA PLAC9 PLCH2 PLCZ1 PLEKHG5 PLEKHH2 PLG PLIN4 PLIN5 PLOD1 PLP1 PMS2 PNKD PNKP PNPLA1 POC1B PODXL POGZ POLD1 POLE4 POLG POLH POLQ POLR1A POLR1C POLR1E POLR2A POLR3B POLRMT POM121 POM121C POMC POMT1 PON2 POR PORCN POTEI POU3F2 POU3F3 POU4F1 POU4F2 PPCS PPFIBP2 PPL PPM1E PPM1J PPP2CA PPT1 PQBP1 PRAG1 PRAM1 PRDM12 PRDM16 PRDM2 PRDM6 PRDM8 PRF1 PRG4 PRKAG2 PRKCSH PRKD1 PRKDC PRKN PRMT7 PRNP PROSER3 PRPF31 PRPF6 PRPF8 PRPH2 PRR12 PRR27 PRRT1B PRSS16 PRUNE2 PRX PSAP PSMA3 PSMB4 PSMC3IP PTCH1 PTCHD1 PTEN PTGDR2 PTGS1 PTK2 PTPN11 PTPN14 PTPN23 PTPRQ PUF60 PURA PYGM QRICH2 RAB11FIP5 RAB18 RAB3GAP2 RAB44 RAB5C RAC3 RAD21 RAD50 RAD51C RAD51D RADIL RAI1 RANBP9 RAPSN RARS1 RARS2 RAX2 RB1 RBFOX1 RBM10 RBM19 RBM23 RBM28 RBMXL3 RBPJL REC8 RECQL4 REN RERE REST RET RETREG2 REV3L REXO1 RFXAP RHO RHOXF2 RIMBP3 RLBP1 RLIM RMND1 RNASEH2C RNASET2 RNF125 RNF213 RNF34 ROBO3 RORB RP1L1 RP2 RPE65 RPGR RPGRIP1L RPL11 RPL14 RPL29 RPL35A RPS19 RPS3 RPS6KA3 RPTN RPTOR RRAS RRAS2 RREB1 RRM2B RRP36 RSPH9 RTEL1 RTTN RUNX1 RUNX2 RUSC2 RYK RYR1 RYR2 SACK1D SALL1 SALL4 SAMD1 SAMHD1 SBDS SBSN SCAF1 SCAPER SCARF1 SCFD1 SCN10A SCN1A SCN2A SCN3A SCN4A SCN5A SCN9A SCYGR2 SCYGR4 SCYGR7 SCYGR8 SDC3 SDHB SDHD SEC24D SEC63 SELENON SELPLG SEMA6B SERAC1 SERPINA1 SERPINA9 SERPINC1 SERPINF1 SERPINF2 SERPING1 SET SETBP1 SETD1B SETD2 SETD5 SETSIP SETX SEZ6 SF3A2 SFI1 SFT2D3 SFTPB SGCD SGCE SGPL1 SH3BP2 SH3PXD2B SH3TC2 SHANK2 SHANK3 SHH SHISAL1 SHOX SHROOM4 SIK1 SIN3A SIPA1L3 SIX1 SIX3 SIX5 SKI SKIC2 SKOR2 SLAIN1 SLC12A2 SLC12A4 SLC12A5 SLC16A2 SLC17A5 SLC19A3 SLC1A1 SLC22A5 SLC24A1 SLC25A15 SLC25A24 SLC25A46 SLC26A2 SLC26A3 SLC26A4 SLC26A7 SLC2A1 SLC30A10 SLC30A9 SLC34A1 SLC34A3 SLC35A2 SLC35B2 SLC35D2 SLC37A4 SLC38A8 SLC39A14 SLC40A1 SLC45A2 SLC4A1 SLC4A2 SLC4A5 SLC52A2 SLC6A1 SLC6A18 SLC6A8 SLC7A9 SLC9A1 SLC9A3 SLC9A6 SLCO2A1 SLCO2B1 SLX4 SMAD3 SMAD4 SMAD6 SMAP1 SMARCA2 SMARCA4 SMARCAL1 SMARCB1 SMARCC2 SMC1A SMC3 SMG7 SMO SMPD1 SMPD2 SNAP25 SNAPC4 SND1 SNTB1 SNX27 SOBP SOCS7 SON SORCS2 SOS1 SOS2 SOWAHB SOX1 SOX10 SOX11 SOX3 SOX4 SOX9 SP9 SPAG1 SPAST SPDL1 SPECC1L SPG11 SPG7 SPINK5 SPRN SPRR1A SPRR1B SPRR5 SPTA1 SPTAN1 SPTBN2 SPTBN4 SPTLC2 SPTY2D1 SRCAP SRD5A2 SREBF1 SRP54 SRRD SRRM2 SRSF8 SSC5D STAT3 STEEP1 STK11 STK39 STUB1 STXBP1 STXBP2 SUPT5H SURF1 SUSD4 SV2A SYN2 SYNE2 SYNGAP1 SYNGR1 SYNJ1 SYNM SYSRN SYT1 SYT15 TACC3 TAF1 TAF15 TAF4 TALDO1 TANGO2 TAOK2 TAS2R43 TAS2R60 TBC1D10B TBCE TBCK TBK1 TBL1XR1 TBP TBR1 TBX1 TBX18 TBX22 TBX4 TBX5 TBX6 TBXAS1 TCEAL6 TCERG1 TCERG1L TCF20 TCF3 TCF4 TCHH TCIRG1 TCOF1 TDRD6 TENT4B TENT5A TEX13C TEX55 TG TGFB1 TGFB2 TGFBR1 TGFBR2 TGM1 TGM6 THADA THAP1 THAP11 THAP2 THRB THSD7A THUMPD2 TICAM1 TK2 TMC1 TMEM107 TMEM184A TMEM229A TMEM271 TMEM64 TMEM67 TMPPE TMPRSS6 TNFAIP2 TNFRSF11A TNFRSF11B TNFRSF13B TNFRSF1A TNNI2 TNNI3 TNNT2 TNRC18 TNRC6A TNRC6B TNS1 TOGARAM2 TOPAZ1 TOPORS TOR1A TOR1AIP1 TP53 TP63 TPD52 TPM1 TPM2 TPM3 TPO TPP1 TPRN TPRX1 TRAF3IP2 TRAP1 TRAPPC4 TRDN TRERF1 TREX1 TRIO TRIOBP TRIP11 TRMU TRNT1 TRPM2 TRPM4 TRPM7 TRPS1 TRPV4 TRRAP TSC1 TSC2 TSC22D1 TSEN2 TSPOAP1 TSPYL2 TSPYL6 TSSK4 TTC8 TTN TTR TUBA1A TUBB TUBB2A TUBB8 TUBB8B TUBGCP3 TUBGCP6 TWIST1 TWIST2 TXNDC15 TXNDC5 TXNRD1 TYK2 TYMP TYR UACA UBE2A UBE3A UBE3B UBR1 UBXN11 UGT1A1 UMOD UNC13D USF3 USH2A USP24 USP26 USP9X UTP23 VAPB VARS2 VEGFD VEZF1 VHL VILL VIPAS39 VPS13A VPS13B VPS51 VRK1 VSIG10 VSIG10L2 VSX2 VWA1 VWF WAS WASHC1 WDR26 WDR45 WDR62 WDR87 WFS1 WIPF1 WIPF3 WNK1 WNK4 WNT10B WRNIP1 WT1 WWC1 XKR8 XPA XPC XYLT1 YARS1 YARS2 YBX3 YEATS2 YY1 YY1AP1 ZAN ZBED3 ZBTB10 ZBTB18 ZC3H3 ZC3H4 ZCCHC2 ZDHHC9 ZEB1 ZEB2 ZFHX3 ZFP36L2 ZFPM2 ZFTRAF1 ZFYVE26 ZG16 ZIC1 ZIC2 ZIC3 ZIC5 ZMYM1 ZMYND11 ZNF233 ZNF292 ZNF300 ZNF367 ZNF384 ZNF407 ZNF408 ZNF444 ZNF462 ZNF469 ZNF503 ZNF519 ZNF526 ZNF609 ZNF687 ZNF7 ZNF787 ZNF814 ZNF83 ZNF888 ZNF99 ZNRF2 ZRSR2 ZSCAN29 ZSWIM6 ZWINT
Column: 12920_2023_1454_MOESM2_ESM.xlsx-Indels_and_scores_table-Unnamed_10
Caption: Variants were retrieved from gnomAD (v3.1.1) [**2**]  Additional file 2: Table S1. Inframe-indels and pathogenicity predictions from tools used in this study

Genes (1813): AARS2 AASDH AASS ABCA1 ABCA13 ABCA3 ABCA4 ABCC6 ABCC8 ABCD1 ABCG1 ABI3BP ABR ACADM ACADS ACADVL ACAN ACAT1 ACD ACE ACIN1 ACOX1 ACP5 ACTA1 ACTB ACTC1 ACTL6B ACTN2 ACTN4 ACVRL1 ADAM29 ADAMTS13 ADAMTS19 ADAMTS2 ADGRV1 ADIPOQ ADNP ADORA2B ADPRS ADRA2B ADRM1 AFF2 AFF3 AFG2A AFG3L2 AGA AGAP3 AGBL5 AGK AGL AGO2 AGPAT2 AGTPBP1 AGXT AHDC1 AICDA AIFM1 AIP AK1 AK5 AK9 AKAP1 AKAP12 AKAP3 AKAP7 AKAP9 ALDH18A1 ALDH3A2 ALDH5A1 ALDOB ALG11 ALG13 ALG6 ALK ALMS1 ALPK1 ALPL ALX4 AMELX AMN AMOT AMT ANK2 ANK3 ANKH ANKLE1 ANKRD11 ANKRD17 ANKRD26 ANKRD40 ANKRD53 ANKRD63 ANKS3 ANKS6 ANLN ANTXRL AP3B1 AP3B2 AP5Z1 APBB1IP APC APC2 APOB APOBR APOE APOL1 APRT AR ARHGAP21 ARHGAP31 ARHGAP39 ARHGAP6 ARHGDIA ARHGEF18 ARID1A ARID1B ARID3A ARID3B ARID4B ARIH1 ARL9 ARMCX4 ARMH2 ARMH4 ARSA ARSB ARSL ARX ASAH1 ASCL1 ASL ASTN2 ASXL1 ASXL3 ATAD2 ATG9B ATL1 ATM ATMIN ATN1 ATOH8 ATP13A2 ATP1A3 ATP2A2 ATP2C2 ATP6AP2 ATP6V1B2 ATP7A ATP7B ATP8B1 ATP8B3 ATRX ATXN1 ATXN2 ATXN3 ATXN7 AUTS2 AVEN AVP AVPR2 AXIN2 B3GALT6 B4GAT1 B9D1 BAG3 BAP1 BARD1 BBS10 BBS12 BBS4 BBS5 BBS7 BCL11A BCL6B BCOR BEST1 BFSP2 BHLHA9 BHLHE22 BICD2 BLM BLOC1S3 BMP15 BMP2K BMP6 BMPR1A BMPR1B BMPR2 BOC BOD1L1 BOLA3 BPTF BRAF BRCA1 BRCA2 BRD2 BRF1 BRI3BP BRIP1 BRPF1 BTBD2 BTD BTK C19orf12 C19orf33 C1QBP C1S C20orf144 C21orf58 C6orf15 C9orf43 CA9 CACNA1A CACNA1C CACNA1D CACNA1F CACNA1G CACNA1H CACTIN CADM1 CALCRL CALD1 CAMK2B CAMTA1 CAPN1 CAPN3 CAPNS1 CARD10 CARM1 CARMIL2 CARS2 CASK CASKIN1 CASQ2 CASR CASZ1 CAV3 CAVIN4 CBL CBLIF CBX4 CC2D2A CCDC137 CCDC157 CCDC34 CCDC39 CCDC61 CCER1 CCM2L CD36 CD40 CD7 CD70 CDAN1 CDC42EP1 CDCP2 CDH1 CDH23 CDHR1 CDK11A CDKN1C CDKN2A CDRT4 CEACAM21 CEBPA CEBPZ CEL CELF3 CELSR1 CELSR2 CEMIP CENPB CEP162 CEP290 CEP68 CEP83 CEP85L CERS3 CFH CFTR CHAMP1 CHD2 CHD3 CHD4 CHD7 CHD8 CHD9 CHM CHMP6 CHP1 CHRNE CHRNG CHST8 CIBAR1 CILK1 CITED2 CKAP4 CLCN1 CLCN2 CLGN CLIC1 CLIC6 CLN3 CLN6 CLN8 CLPB CLRN1 CLSPN CLSTN2 CLTC CNBD1 CNDP1 CNGA3 CNGB1 CNGB3 CNKSR2 CNNM2 CNNM4 CNOT3 CNPY4 COG5 COL10A1 COL11A1 COL11A2 COL17A1 COL18A1 COL1A1 COL1A2 COL2A1 COL3A1 COL4A2 COL4A3 COL4A4 COL4A5 COL4A6 COL5A1 COL6A1 COL6A2 COL6A3 COL7A1 COL9A3 COMP COQ4 COQ6 COQ8A COQ8B CPAP CPEB2 CPLANE1 CPOX CPS1 CRACD CRB1 CREB3L1 CREBBP CRH CRLF1 CRPPA CRYBA1 CRYBA4 CRYBG2 CSTF2T CT47B1 CTBP1 CTBS CTC1 CTDP1 CTNNA3 CTNNB1 CTNND2 CTNS CTRC CTSA CTSD CTSF CUL4B CUL7 CUL9 CYB5R3 CYBB CYCS CYP11A1 CYP17A1 CYP1B1 CYP21A2 CYP27B1 CYP2D6 DACH1 DBX1 DCAF8 DCAF8L2 DCHS2 DCPS DCX DDHD1 DDX10 DDX11 DDX3X DDX51 DDX54 DDX59 DEAF1 DENND4B DENND5B DEPDC5 DES DGAT1 DGKD DGKK DHCR7 DHX34 DIAPH1 DICER1 DIS3L2 DKC1 DLGAP2 DLL1 DLX2 DLX6 DMD DMKN DMTF1 DMXL1 DNA2 DNAH1 DNAH11 DNAH5 DNAH6 DNAI1 DNAJC5 DNER DNLZ DNM1 DNMT3A DNTTIP1 DOK7 DONSON DOP1A DRAM2 DRC1 DRD4 DSE DSG2 DSG4 DSP DSPP DUS1L DUSP28 DVL3 DYNC1H1 DYNC2H1 DYNC2I1 DYRK1A DYSF E2F4 EBF3 EBLN2 EBP ECEL1 EDA EFCAB5 EFNA3 EFNB1 EFTUD2 EGF EGFR EGLN1 EGR1 EHMT1 EIF2AK3 EIF2AK4 EIF2B1 EIF4G1 EIF4G3 EIF5 ELAC2 ELANE ELN ELP5 EMD EMX2 ENAH ENG ENO3 EOMES EP300 EP400 EPB41L5 EPHX2 EPPK1 ERCC2 ERCC4 ERF ERICH6 ESPN ESX1 ETFA ETFB ETFDH EVC EVC2 EXOC7 EXT1 EYA4 EYS EZH2 F12 F8 F9 FA2H FAAP20 FADS6 FAM111A FAM111B FAM117B FAM161B FAM43B FAM47A FAM90A1 FANCA FANCC FANCD2 FANCE FANCG FANK1 FASLG FASTKD3 FAT4 FBN1 FBN2 FBP1 FBRSL1 FBXL4 FBXO11 FBXO2 FBXO33 FBXO38 FBXW4 FCGR1A FDFT1 FERMT1 FEZF2 FGF5 FGFR1 FGFR2 FH FHL1 FIGLA FKBP10 FKBP14 FKRP FLAD1 FLCN FLII FLNA FLNB FLNC FLT1 FLT4 FLVCR2 FMN1 FMN2 FN1 FNBP4 FOLH1 FOXC1 FOXD1 FOXD3 FOXE1 FOXF1 FOXF2 FOXG1 FOXK2 FOXL2 FOXN1 FOXO3B FOXP2 FOXP3 FREM2 FRMD4A FRMD7 FRRS1L FSCB FUS FUZ FZD2 FZD4 FZD5 G6PC1 G6PC3 G6PD GAA GABBR2 GABRQ GAD1 GALNS GALT GANAB GARRE1 GARS1 GATA2 GATA4 GATA6 GBA1 GBE1 GCDH GCK GCM2 GDF1 GDF15 GDF6 GDF7 GFAP GFM1 GFM2 GGA3 GGN GIGYF2 GIPC3 GJA1 GJB1 GJB2 GJB3 GLA GLB1 GLCCI1 GLDC GLI2 GLI3 GLMN GLRX5 GLUL GM2A GNA11 GNAI1 GNAL GNAO1 GNAS GNB1 GNB3 GNE GNL3 GNL3L GNPTG GOLGA2 GOLGA6A GOLGA6L1 GOLGA6L10 GOLGA6L2 GOLGA6L22 GOLGA6L7 GOLGA8O GOLGA8S GOLGB1 GOLIM4 GOSR2 GOT1 GOT2 GP1BA GPBAR1 GPC3 GPR39 GPRASP2 GPRC6A GPSM2 GREB1L GRIA2 GRIA3 GRIN1 GRIN2A GRIN2B GRWD1 GSC GSE1 GSPT1 GSTO1 GUCY2D GXYLT1 GZF1 HACE1 HADHB HARS1 HAVCR1 HAX1 HBA1 HBA2 HBB HBG2 HCCS HCN1 HCN2 HDAC8 HDGFL1 HEATR5A HECW2 HEG1 HELLS HEPACAM HES5 HEXA HEXB HIBCH HIVEP2 HJV HLA-DQA1 HMBS HNF1A HNF1B HNF4A HNRNPA0 HNRNPA1 HNRNPDL HNRNPK HNRNPU HOGA1 HOXA1 HOXA13 HOXB1 HOXC13 HOXD13 HOXD8 HPS4 HRAS HRC HRCT1 HRG HSD11B2 HSD17B3 HSPA9 HSPB1 HSPBP1 HSPD1 HTATIP2 HTR2C HTT HUWE1 HYDIN ICA1 IDS IDUA IER5L IFI27 IFITM5 IFNGR1 IFNGR2 IFT172 IFT46 IFT80 IGF1R IGFALS IGFL4 IGSF1 IHH IKBKG IL17RA IL17RC IL1RAPL1 IL1RN IL21R IL2RB IMPDH1 INCENP INF2 INTS8 IQANK1 IQSEC1 IQSEC2 IRAK3 IRF2BP2 IRF2BPL IRF5 IRS1 IST1 ITGA2B ITGA6 ITGA7 ITGB4 ITPR1 IVL IYD JAG2 JAGN1 JAK3 JCAD JMJD1C JUP KANK1 KANSL1 KAT6A KAT6B KATNAL2 KCND3 KCNG4 KCNH2 KCNJ11 KCNJ2 KCNJ6 KCNMA1 KCNN2 KCNN3 KCNQ1 KCNQ2 KCNQ3 KCNQ4 KCNV2 KCTD1 KCTD8 KDM5B KDM6A KDM6B KDSR KEAP1 KIF11 KIF14 KIF1A KIF21A KIF5A KIF5C KIF7 KIFC3 KIT KITLG KIZ KLF18 KLF4 KLHDC7B KLHL40 KLHL41 KMT2A KMT2B KMT2C KMT2D KMT2E KMT5B KPTN KRAS KRT1 KRT10 KRT14 KRT16 KRT17 KRT2 KRT3 KRT4 KRT5 KRT6A KRT6B KRT6C KRT76 KRT83 KRTAP1-3 KRTAP10-1 KRTAP21-2 KRTAP4-3 KRTAP4-5 KRTAP4-6 KRTAP4-7 KRTAP5-10 KRTAP5-5 KRTAP5-7 KRTAP5-8 KRTAP5-9 L1TD1 LACC1 LAG3 LAMA1 LAMA2 LAMA5 LAMC2 LARP7 LAS1L LATS2 LCA5 LCAT LCE4A LDB3 LDLR LEMD3 LGI4 LGMN LHB LHCGR LHX4 LIAT1 LIG4 LMNA LMOD1 LMOD3 LMX1B LOC112267897 LOC647264 LONP1 LOXHD1 LPIN1 LRIG3 LRIT3 LRP5 LRPPRC LRRC39 LRRC43 LRRC46 LRSAM1 LTBP3 LURAP1L LUZP4 LYRM7 LYST LZTR1 MADCAM1 MAF MAGEA4 MAGEC1 MAGED2 MAGEF1 MAGI1 MAGI2 MAK MAML2 MAML3 MAMLD1 MAP2K1 MAP2K2 MAP3K1 MAP3K4 MAP3K5 MAP3K7 MAP7 MAP7D1 MARCKS MARS1 MAST1 MAU2 MAZ MBD2 MBD5 MBOAT7 MBTPS2 MC1R MC2R MCC MCM2 MCOLN1 MECP2 MED12 MED15 MEF2A MEIS2 MEN1 MESP2 METRN MEX3C MFSD2A MGA MICAL2 MICAL3 MID1 MITF MKI67 MKS1 MLC1 MLH1 MLLT3 MLYCD MMAA MMAB MMACHC MMADHC MMP17 MMP24 MMP9 MMUT MN1 MNX1 MOCS1 MPRIP MPV17 MPZ MRAS MSH2 MSH3 MSH6 MTERF4 MTHFR MTM1 MTOR MTR MUC12 MUC13 MUC16 MUC17 MUC20 MUC22 MUC3A MUC4 MUC5AC MUC5B MUC6 MUC7 MUTYH MYBPC3 MYCN MYD88 MYH11 MYH3 MYH7 MYH8 MYH9 MYL4 MYLK MYO15A MYO15B MYO1A MYO5B MYO7A MYOM1 MYT1 MYT1L NACA NACAD NACC2 NADK NALF1 NANOS1 NANS NAP1L3 NAV1 NBAS NBPF12 NBPF3 NCAPD3 NCF2 NCOA3 NCOA6 NCOR1 NCOR2 NCR1 NDRG1 NDUFA10 NDUFS1 NEB NECTIN1 NEDD4L NEFH NEFL NEK8 NELFE NF1 NF2 NFAT5 NFATC4 NFE2L3 NGLY1 NHS NIPA1 NIPBL NLRP6 NOM1 NONO NOP2 NOTCH1 NOTCH3 NOTCH4 NPAT NPHP3 NPHS1 NPHS2 NPIPB15 NPIPB5 NPM1 NR1H4 NR2E3 NR2F1 NR2F2 NR5A1 NRAP NRAS NRG2 NRG3 NRXN1 NRXN2 NSD1 NSDHL NTN1 NUCLEOLIN NUMBL NUP42 NUP62 NUP88 NUTM2A NUTM2D NXN NXPH4 NYNRIN NYX OAT OCA2 OCRL ODAD1 OFD1 OGFR OGFRL1 OLFM1 OLIG1 ONECUT2 OPA1 OPA3 OPHN1 OR2A7 OR2L5 OR2T12 OR2T3 OR2T34 OR2W3 OR4E1 OR52D1 OR5AU1 OR7C1 OR8B12 OSBP2 OTOF OTUD7A OTULIN OVGP1 OXA1L P4HB PABPN1 PAH PAK3 PALB2 PALLD PALM2AKAP2 PALM3 PANK2 PANX1 PAPPA PARK7 PARS2 PASD1 PAX2 PAX3 PAX6 PAXIP1 PC PCARE PCCA PCCB PCDH12 PCDH15 PCDH19 PCDHAC2 PCDHB2 PCGF6 PCLO PCNT PCNX3 PCSK1 PCSK5 PCSK9 PDCD7 PDE3A PDE5A PDE6A PDE6B PDF PDGFRA PDGFRB PDHA1 PDP1 PDX1 PDZD7 PEAR1 PEG3 PELP1 PEPD PER3 PERCC1 PEX1 PEX10 PEX16 PEX7 PGAP1 PGK1 PGM3 PHC1 PHEX PHF6 PHF8 PHIP PHKA2 PHKB PHLDA1 PHLPP1 PHOSPHO1 PHOX2A PHOX2B PI4KA PIBF1 PIEZO1 PIEZO2 PIGA PIGC PIK3CA PIK3R1 PIK3R2 PINK1 PITPNM2 PITX2 PJVK PKD1 PKD2 PKLR PKN1 PKN2 PLA2G15 PLA2G6 PLAA PLAC9 PLCH2 PLCZ1 PLEKHG5 PLEKHH2 PLG PLIN4 PLIN5 PLOD1 PLP1 PMS2 PNKD PNKP PNPLA1 POC1B PODXL POGZ POLD1 POLE4 POLG POLH POLQ POLR1A POLR1C POLR1E POLR2A POLR3B POLRMT POM121 POM121C POMC POMT1 PON2 POR PORCN POTEI POU3F2 POU3F3 POU4F1 POU4F2 PPCS PPFIBP2 PPL PPM1E PPM1J PPP2CA PPT1 PQBP1 PRAG1 PRAM1 PRDM12 PRDM16 PRDM2 PRDM6 PRDM8 PRF1 PRG4 PRKAG2 PRKCSH PRKD1 PRKDC PRKN PRMT7 PRNP PROSER3 PRPF31 PRPF6 PRPF8 PRPH2 PRR12 PRR27 PRRT1B PRSS16 PRUNE2 PRX PSAP PSMA3 PSMB4 PSMC3IP PTCH1 PTCHD1 PTEN PTGDR2 PTGS1 PTK2 PTPN11 PTPN14 PTPN23 PTPRQ PUF60 PURA PYGM QRICH2 RAB11FIP5 RAB18 RAB3GAP2 RAB44 RAB5C RAC3 RAD21 RAD50 RAD51C RAD51D RADIL RAI1 RANBP9 RAPSN RARS1 RARS2 RAX2 RB1 RBFOX1 RBM10 RBM19 RBM23 RBM28 RBMXL3 RBPJL REC8 RECQL4 REN RERE REST RET RETREG2 REV3L REXO1 RFXAP RHO RHOXF2 RIMBP3 RLBP1 RLIM RMND1 RNASEH2C RNASET2 RNF125 RNF213 RNF34 ROBO3 RORB RP1L1 RP2 RPE65 RPGR RPGRIP1L RPL11 RPL14 RPL29 RPL35A RPS19 RPS3 RPS6KA3 RPTN RPTOR RRAS RRAS2 RREB1 RRM2B RRP36 RSPH9 RTEL1 RTTN RUNX1 RUNX2 RUSC2 RYK RYR1 RYR2 SACK1D SALL1 SALL4 SAMD1 SAMHD1 SBDS SBSN SCAF1 SCAPER SCARF1 SCFD1 SCN10A SCN1A SCN2A SCN3A SCN4A SCN5A SCN9A SCYGR2 SCYGR4 SCYGR7 SCYGR8 SDC3 SDHB SDHD SEC24D SEC63 SELENON SELPLG SEMA6B SERAC1 SERPINA1 SERPINA9 SERPINC1 SERPINF1 SERPINF2 SERPING1 SET SETBP1 SETD1B SETD2 SETD5 SETSIP SETX SEZ6 SF3A2 SFI1 SFT2D3 SFTPB SGCD SGCE SGPL1 SH3BP2 SH3PXD2B SH3TC2 SHANK2 SHANK3 SHH SHISAL1 SHOX SHROOM4 SIK1 SIN3A SIPA1L3 SIX1 SIX3 SIX5 SKI SKIC2 SKOR2 SLAIN1 SLC12A2 SLC12A4 SLC12A5 SLC16A2 SLC17A5 SLC19A3 SLC1A1 SLC22A5 SLC24A1 SLC25A15 SLC25A24 SLC25A46 SLC26A2 SLC26A3 SLC26A4 SLC26A7 SLC2A1 SLC30A10 SLC30A9 SLC34A1 SLC34A3 SLC35A2 SLC35B2 SLC35D2 SLC37A4 SLC38A8 SLC39A14 SLC40A1 SLC45A2 SLC4A1 SLC4A2 SLC4A5 SLC52A2 SLC6A1 SLC6A18 SLC6A8 SLC7A9 SLC9A1 SLC9A3 SLC9A6 SLCO2A1 SLCO2B1 SLX4 SMAD3 SMAD4 SMAD6 SMAP1 SMARCA2 SMARCA4 SMARCAL1 SMARCB1 SMARCC2 SMC1A SMC3 SMG7 SMO SMPD1 SMPD2 SNAP25 SNAPC4 SND1 SNTB1 SNX27 SOBP SOCS7 SON SORCS2 SOS1 SOS2 SOWAHB SOX1 SOX10 SOX11 SOX3 SOX4 SOX9 SP9 SPAG1 SPAST SPDL1 SPECC1L SPG11 SPG7 SPINK5 SPRN SPRR1A SPRR1B SPRR5 SPTA1 SPTAN1 SPTBN2 SPTBN4 SPTLC2 SPTY2D1 SRCAP SRD5A2 SREBF1 SRP54 SRRD SRRM2 SRSF8 SSC5D STAT3 STEEP1 STK11 STK39 STUB1 STXBP1 STXBP2 SUPT5H SURF1 SUSD4 SV2A SYN2 SYNE2 SYNGAP1 SYNGR1 SYNJ1 SYNM SYSRN SYT1 SYT15 SYT15B TACC3 TAF1 TAF15 TAF4 TALDO1 TANGO2 TAOK2 TAS2R43 TAS2R60 TBC1D10B TBCK TBK1 TBL1XR1 TBP TBR1 TBX1 TBX18 TBX22 TBX4 TBX5 TBX6 TBXAS1 TCERG1 TCERG1L TCF20 TCF3 TCF4 TCHH TCIRG1 TCOF1 TDRD6 TENT4B TENT5A TEX13C TEX55 TG TGFB1 TGFB2 TGFBR1 TGFBR2 TGM1 TGM6 THADA THAP1 THAP11 THAP2 THRB THSD7A THUMPD2 TICAM1 TK2 TMC1 TMEM107 TMEM184A TMEM229A TMEM271 TMEM64 TMEM67 TMPPE TMPRSS6 TNFAIP2 TNFRSF11A TNFRSF11B TNFRSF13B TNFRSF1A TNNI2 TNNI3 TNNT2 TNRC18 TNRC6A TNRC6B TNS1 TOGARAM2 TOPAZ1 TOPORS TOR1A TOR1AIP1 TP53 TP63 TPD52 TPM1 TPM2 TPM3 TPO TPP1 TPRN TPRX1 TRAF3IP2 TRAP1 TRAPPC4 TRDN TRERF1 TREX1 TRIO TRIOBP TRIP11 TRMU TRNT1 TRPM2 TRPM4 TRPM7 TRPS1 TRPV4 TRRAP TSC1 TSC2 TSC22D1 TSEN2 TSPOAP1 TSPYL2 TSPYL6 TSSK4 TTC8 TTN TTR TUBA1A TUBB TUBB2A TUBB8 TUBB8B TUBGCP3 TUBGCP6 TWIST1 TWIST2 TXNDC15 TXNDC5 TXNRD1 TYK2 TYMP TYR UACA UBE2A UBE3A UBE3B UBR1 UBXN11 UGT1A1 UMOD UNC13D USF3 USH2A USP24 USP26 USP9X UTP23 VAPB VARS2 VEGFD VEZF1 VHL VILL VIPAS39 VPS13A VPS13B VPS51 VRK1 VSIG10 VSIG10L2 VSX2 VWA1 VWF WAS WASHC1 WDR26 WDR45 WDR62 WDR87 WFS1 WIPF1 WIPF3 WNK1 WNK4 WNT10B WRNIP1 WT1 WWC1 XKR8 XPA XPC XYLT1 YARS1 YARS2 YBX3 YEATS2 YY1 YY1AP1 ZAN ZBED3 ZBTB10 ZBTB18 ZC3H3 ZC3H4 ZCCHC2 ZDHHC9 ZEB1 ZEB2 ZFHX3 ZFP36L2 ZFPM2 ZFTRAF1 ZFYVE26 ZG16 ZIC1 ZIC2 ZIC3 ZIC5 ZMYM1 ZMYND11 ZNF233 ZNF292 ZNF300 ZNF367 ZNF384 ZNF407 ZNF408 ZNF444 ZNF462 ZNF469 ZNF503 ZNF519 ZNF526 ZNF609 ZNF687 ZNF7 ZNF787 ZNF814 ZNF83 ZNF888 ZNF99 ZNRF2 ZRSR2 ZSCAN29 ZSWIM6 ZWINT
Column: 12920_2023_1454_MOESM2_ESM.xlsx-Indels_and_scores_table-Unnamed_11
Caption: Variants were retrieved from gnomAD (v3.1.1) [**2**]  Additional file 2: Table S1. Inframe-indels and pathogenicity predictions from tools used in this study

Paper: PMC9972633
